Gene lists read by software from the paper's tables and supplementary files (Rummagene). Names were converted to human gene symbols, whatever the organism studied; row order is not kept.

Genes (46): ABCD1, ADNP, ARHGEF9, BRAF, BSCL2, CDKL5, CHD8, CHKB, CLN6, CSNK2A1, CTNNB1, CUL4B, DYRK1A, GRIN2A, GRIN2B, IQSEC2, IRF2BPL, KAT6B, KCNH1, KCNQ2, KDM6A, KMT2A, MECP2, MTOR, NAGLU, NR2F1, PLA2G6, PPP1CB, PPP2R5D, PTEN, RPS6KA3, SCN1A, SCN2A, SETBP1, SETD5, SKIC3, SLC16A2, SPTBN1, SRCAP, SSR4, STXBP1, TPO, TRRAP, UFC1, WFS1, ZBTB20
Column: Data_Sheet_1.XLS-NDD-NPDs-Unnamed_3

Genes (32): ABCD1, ANKRD11, ANKRD17, ATP1A2, CHD8, CREBBP, CTNNB1, ELAC2, FOXP1, GATA2, H1-4, KMT2B, KMT2D, MECP2, MFSD8, MSTO1, NIPBL, PACS1, PAX6, POGZ, PTCH1, RUNX2, SCN1A, SCN2A, SCN4A, SMC1A, SPTAN1, TBC1D24, TSC1, TSC2, WFS1, ZEB2
Column: Data_Sheet_3.XLS-NDD-NPDs-Unnamed_3

Genes (28): ABCD1, ARHGAP35, ARHGEF9, ASXL3, BICRA, CIC, CTNNB1, DYNC1H1, EIF4A2, ELOVL1, GJB2, KCNQ2, KIF5A, KLHL20, KMT2C, KRAS, MAP2K1, MECP2, MMACHC, NONO, NR2F1, SCN1A, SCN2A, SCN5A, SOX6, SPEN, TFE3, ZBTB18
Column: Data_Sheet_5.XLS-NDD-NPDs-Unnamed_3

Paper: PMC12568429
